Paper: PMC11986985
Source: Rummagene, which extracts columns of genes from supplementary tables. Genes are given as human symbols even where the study used another organism, and not in the table's order.

Column: main.nxml-Table_2B-Gene
Genes (89): IL11, IL5RA, IL10RB, IL21R, IL38, IL21, IL20, IL22, IL7R, IL10RA, TNF, CCL4, IFNL3, IL17RA, IL1RAPL1, IL7, IL15RA, IL12B, IL17RC, IL23A, IL12A, IL10, IL16, IL24, IL36RN, IL17F, IL13RA2, IL3RA, IL1A, IL4, IL17RB, IL37, CCL2, IL18RAP, IL18BP, IL15, IFNL2, IL26, IL17B, IL36G, IL33R, IL36B, HSPB1, IL23R, IL1RAP, LTA, CCL7, IL31, IL19, IL34, CXCL8, CCL20, IFNL1, IL2RA, IL1B, IL6R, CCL8, IL1R2, IL12RB2, IL9, IL17D, IL25, IL2, IL36A, IL2RG, IL5, IL2RB, IL17RD, IL20RB, IL13, CCL15, IL12RB1, CCL3, IL22RA1, IL33, CCL13, IL17C, IL18R1, IL6, IL1RAPL2, IL4R, IL1R1, IL20RA, IL36R, IL3, IL1RN, IL13RA1, IL22RA2, IL17A
